Paper: PMC5857099
Source: Rummagene, which extracts columns of genes from supplementary tables. Genes are given as human symbols even where the study used another organism, and not in the table's order.

Column: 13059_2018_1412_MOESM4_ESM.xlsx-Sheet1-Table_S3_The_list_of_gene_names_for_the_transcripts_potentially_bound_and_stabilized_by_SORBS2_in_ovarian_cancer
Caption: potential regulators of ovarian cancer metastasis downstream of SORBS2 (Fig. 3b and Additional file **4**)  Table S3. Gene names for the transcripts potentially bound and stabilized by SORBS2 in ovarian cancer. (XLSX 15 kb)
Genes (90): ADAMTS5, ADSS1, AKAP19, AKAP9, AKR1C1, ALG10B, ANKRD12, BACH1, BIRC3, BLTP1, BMPER, BRMS1L, BRWD1, C1QTNF1, CACNA1G, CCDC62, CCDC71L, CD83, CDKN2D, CENPE, CENPF, CENPU, CEP135, CEP350, CHRNA10, CLK4, COL15A1, CPM, CRIP2, EBLN2, EDNRB, EPHX1, EPM2A, FBXO25, GBP2, GLCCI1, GUCY1A2, H2BC11, IGF1R, IL17D, ING3, INO80D, KYNU, LCORL, LGALS3BP, MAGED2, MAPK4, MFSD12, MINDY2, MTUS1, MXD3, N4BP3, NCCRP1, NDUFV2, NHS, NPAT, NR4A3, PLXNC1, PNPLA8, PRSS56, PTCD1, RNF150, RRAS2, RRP9, SBK3, SCN1B, SELENOM, SNAI1, SPOPL, ST3GAL6, STEAP4, STK32C, SUSD2, SYNE2, TAGLN, TFPI, TRIM29, TTC13, USP31, WFDC1, WNT9A, ZBTB10, ZC3H6, ZDBF2, ZDHHC11, ZIC5, ZKSCAN2, ZNF221, ZNF546, ZNF777

Column: 13059_2018_1412_MOESM1_ESM.xlsx-Sheet1-Table_S1_A_high-priority_set_of_145_RBP_genes_associated_with_ovarian_cancer_aggressiveness
Caption: a list of RBPs in the published literature to compile a comprehensive list of **1**  Table S1. A high-priority list of 145 RBP genes associated with ovarian cancer aggressiveness. (XLSX 12 kb)
Genes (145): ACAA2, ANP32B, ASCC1, BCCIP, BTF3, C4BPA, CAST, CCAR1, CCDC137, CCDC9B, CCT3, CCT4, CEBPZ, CFAP20, CIRBP, CLTC, CNN3, CSRP1, DBR1, DCN, DDX46, DDX50, DDX55, DHX15, DHX57, DZIP3, EED, EEF1A1, EEF1G, EIF1, EIF3D, EIF4A2, EIF5, EIF5A2, ELAVL2, EMG1, EPPK1, EZR, FIP1L1, FNDC3A, FSCN1, GSPT2, HEATR1, HEATR6, HLTF, HMGB3, HNRNPA1, HNRNPR, HSP90AB1, HSPA8, IFI16, IPO5, ISG20L2, KHDRBS3, KIF1C, KPNA2, L3MBTL3, LGALS3, LIN28B, MBNL3, MEX3A, MEX3C, MEX3D, MRPL19, MRPS23, MRPS35, MYEF2, NAP1L1, NAP1L4, NOL11, NUCLEOLIN, NUSAP1, PARP10, PARP14, PCBP2, PCDH20, PHF5A, PPHLN1, PRP4K, PRPF40A, PWP1, QKI, R3HDM1, RADX, RAVER2, RBM26, RBM45, RBM8A, RBMS1, RBMS3, RBMX, RBPMS, RBPMS2, RC3H2, RCAN2, RDX, RIMS1, RPF2, RPL15, RPL22, RPL3, RPL5, RPL7, RPS12, RTN4, SAMD4A, SAP18, SCG3, SEC23IP, SNRPB2, SNRPC, SNRPG, SNRPN, SORBS2, SPATS2L, SPTBN1, SRP68, STAU2, SUB1, SUPV3L1, SYNE1, TCERG1, TCP1, TDRD3, TENT5A, TFB2M, THUMPD1, TIAL1, TIPARP, TNPO1, TNRC6C, TSLIG3B, TTC14, TUBB2B, U2AF1, UBE2I, UCHL5, UTP4, WDR33, YARS2, ZC3H12C, ZC3H13, ZCCHC17, ZCCHC9, ZNF239

Column: 13059_2018_1412_MOESM7_ESM.xlsx-Sheet1-Table_S6_Primer_sequences_for_selected_genes
Caption: with Fast SYBR Green master mix (Applied Biosystems), and fluorescence was monitored using a **7**  Table S6. Primer sequences for selected genes. (XLSX 12 kb)
Genes (8): BMPER, C1QTNF1, IL17D, LGALS3BP, SORBS2, TFPI, WFDC1, WNT9A

Column: 13059_2018_1412_MOESM8_ESM.xlsx-Sheet1-Table_S7_A_list_of_reported_immune_cell_markers_and_cytokines
Caption: low groups and were filtered to a curated list of immune factors (Additional file **8**)  Table S7. Reported immune cell markers and cytokines. (XLSX 11 kb)
Genes (46): ARG1, CCL17, CCL2, CCL22, CCL24, CCL5, CCL7, CD14, CD33, CD68, CSF1, CSF2RA, CSF3, CXCL1, CXCL12, CXCL5, CXCL8, EGF, FGF2, FUT4, HIF1A, HMGB1, IL10, IL12A, IL12B, IL13, IL1B, IL1R1, IL33, IL6, ITGAM, MMP12, MMP7, MMP9, MRC1, NAMPT, NOS2, NOX1, PLAU, PROK2, PTGER2, S100A8, S100A9, TGFB1, TXLNA, VEGFA
